Paper: PMC10721602 (part 2 of 2)
Gene lists read by software from the paper's tables and supplementary files (Rummagene). Names were converted to human gene symbols, whatever the organism studied; row order is not kept.

Column: 41467_2023_43931_MOESM5_ESM.xlsx-PeptideGroups_GO_Ratio-GENE_NAME
Caption: As shown in Fig. **2**  Supplementary Data 2
Genes (68): ACTB, ALDOA, ATP1B3, CALR, CANX, CDH2, CTTN, DNM2, DSG2, EEF1A1, EGFR, ENO1, FASN, FLNA, GAPDH, GLUD1, GPC4, H1-3, H2AC20, H2BC12, H3-3A, HDGFL2, HNRNPA3, HNRNPC, HNRNPK, HNRNPU, HSP90AA1, HSP90B1, HSPA1B, HSPD1, HSPE1, INSR, LDHB, LRPAP1, METAP2, MICA, MYH9, NONO, NPM1, NUCLEOLIN, PAICS, PC, PDIA3, PDIA6, PKM, PPIA, PPIB, PRDX1, RCN1, REPS1, RPA1, RPL11, RPL28, RPL29, RPL8, SERBP1, SF3B1, TIPRL, TKT, TUBA1B, TUBB, TXN, TXNDC5, UBA52, UCHL1, UGGT1, VIM, WASHC4

Column: 41467_2023_43931_MOESM8_ESM.xlsx-protein-Gene_Symbol; 41467_2023_43931_MOESM8_ESM.xlsx-protein-Gene_Symbol_1
Caption: of the two cell lines, proximity exPPI analysis of EGFR yielded approximately 30 and 3**5**  Supplementary Data 5
Genes (205): ABI1, ABI2, ACTB, ADAM17, ADISSP, ALCAM, ALDH5A1, ALDOA, ALPP, ANXA1, ANXA2, ARPC4, ATP1A1, ATP1B3, ATXN2, B2M, BCAM, BCLAF1, CA2, CALR, CANX, CAP2, CAPZB, CASC3, CAT, CCN1, CCNT1, CCNT2, CCT4, CD109, CD44, CD46, CD9, CDH3, CDH5, CFL1, CKB, CNDP2, COL2A1, CORO1C, CTNNA1, CTTN, DCBLD2, DDX42, DDX6, DSG2, DSG3, EEF1A1, EFNA5, EFNB1, EFNB2, EGFR, EMP2, ENO1, EPCAM, ERLIN1, F11R, F3, FASN, FGFBP1, FLNA, FUBP1, FUS, GAPDH, GLUD1, GPC1, GXYLT1, H1-4, H1-5, H2AC20, H2BC12, H2BC21, HLA-A, HLA-B, HMGB1, HNRNPA0, HNRNPA1, HNRNPA2B1, HNRNPA3, HNRNPK, HNRNPU, HSD17B10, HSP90AA1, HSP90AB1, HSP90B1, HSPA5, HSPA8, HSPD1, ICAM1, IGFBP3, ILF3, INSR, ITGA2, ITGA3, ITGA6, ITGAV, ITGB1, ITGB4, KIF16B, KRT10, KRT14, KRT18, KRT5, KRT6A, KRT8, LAMA3, LAMB3, LAMC2, LASP1, LDHA, LRP1, LRPAP1, LY6D, MAP4, MAPT, MCCC1, MDH2, MICA, MMP1, MYH9, NADSYN1, NDUFV3, NEO1, NONO, NPM1, NSRP1, NUCLEOLIN, P4HB, PAICS, PARP1, PC, PCDH1, PDIA3, PDIA6, PFN1, PGD, PGK1, PHB2, PKM, PLAU, PLXNB2, PM20D2, PPIA, PPIB, PRDX1, PRNP, PTBP1, PTK7, PYGB, QSOX1, RAET1G, RALY, REPS1, RPL10A, RPL13A, RPL18, RPL22, RPL24, RPL27A, RPL28, RPL29, RPL3, RPL37, RPL4, RPL7, RPL8, RPL9, RPS11, RPS13, RPS23, RPS24, RPS29, RPS3A, RPS7, RSL1D1, RTF1, RUVBL1, SAFB, SERBP1, SF3B1, SFN, SFPQ, SLC25A6, SLC35B2, SLC3A2, ST14, TACSTD2, TFRC, TGFBI, THBS1, TIPRL, TKT, TOP1, TSPAN15, TUBA1B, TUBB, TUBB4B, TXN, UBA52, UCHL1, UGGT1, VAT1, WDR33, XRCC5, YWHAZ

Column: 41467_2023_43931_MOESM10_ESM.xlsx-DMSO-Gene_name; 41467_2023_43931_MOESM10_ESM.xlsx-Gefitinib-Gene_name
Caption: proximity exPPI proteins using EGFR-FabID in gefitinib treatment (Supplementary Fig. 9a, b, Supplementary Data **7**)  Supplementary Data 7
Genes (236): ACTB, ACTN1, ADAM17, ADGRF1, ADIRF, ADISSP, ALCAM, ALDOA, ANXA1, ANXA2, ARF3, ASS1, ATP1A1, ATP1B1, ATP1B3, ATP5F1A, ATP5F1B, ATXN2, B2M, BCAM, BCLAF1, BSG, CA2, CALR, CAND1, CANX, CAP1, CAPG, CAPZB, CAT, CCN1, CCT4, CD44, CD46, CD9, CDH1, CDH3, CDH5, CELSR1, CFL1, CKB, COX19, CTSD, CTTN, DCBLD2, DDX42, DSC3, DSG2, DSG3, EEF1A1, EEF1D, EEF2, EFNA5, EFNB1, EGFR, EIF3I, EIF5AL1, EMP2, ENO1, EPCAM, F11R, F3, FAM81A, FASN, FAU, FGFBP1, FHL1, FKBP3, FLNA, FN1, GAPDH, GLUD1, GPC1, GSTP1, H1-2, H1-3, H1-5, H2AC20, H2AC7, H2BC18, H2BC21, H3C1, H4C1, HLA-A, HLA-B, HMGB2, HNRNPA1, HNRNPA2B1, HNRNPC, HNRNPD, HNRNPK, HNRNPU, HSP90AA1, HSP90AB1, HSP90B1, HSPA1B, HSPA5, HSPA8, HSPD1, HSPE1, IGFBP3, ILF3, INSR, ITGA2, ITGA3, ITGA6, ITGAV, ITGB1, ITGB4, JUP, KRT1, KRT14, KRT15, KRT18, KRT4, KRT5, KRT6A, KRT8, LAMA3, LAMC2, LDHA, LDHB, LMNA, LRPAP1, LY6D, MAP4, MCCC1, MDH2, MET, MICA, MMP1, MSN, MYH9, NECTIN1, NME1, NONO, NOVA1, NPM1, NSUN2, NUCLEOLIN, P4HB, PAICS, PC, PCDH1, PDIA3, PDIA6, PFN1, PGAM4, PGD, PGK1, PHB1, PHB2, PKM, PLAU, PLXNA1, PLXNB2, PPIA, PPIB, PRDX1, PRDX5, PRNP, PTBP1, PTK7, PTPRS, RACK1, RAN, RPL10A, RPL13, RPL13A, RPL14, RPL15, RPL18, RPL18A, RPL22, RPL24, RPL27A, RPL28, RPL29, RPL3, RPL37, RPL4, RPL5, RPL7, RPL7A, RPL8, RPL9, RPS11, RPS13, RPS14, RPS15A, RPS23, RPS24, RPS29, RPS3, RPS3A, RSL1D1, S100A10, S100A6, SAFB, SEPTIN2, SERBP1, SF3B1, SFN, SLC25A5, SLC3A2, SPDYE5, SPINT1, ST14, TACSTD2, TALDO1, TES, TFRC, TGFBI, THBS1, TIPRL, TKT, TMPRSS4, TPI1, TPM3, TPTE2, TUBA1B, TUBB, TUBB4B, TUFM, TXN, UBA52, UCHL1, UNC5B, VAT1, VCP, VSIR, XRCC5, YBX1, YWHAE, YWHAZ, ZNF844

Column: 41467_2023_43931_MOESM10_ESM.xlsx-DMSO_P_0_05_all-Gene_name
Caption: proximity exPPI proteins using EGFR-FabID in gefitinib treatment (Supplementary Fig. 9a, b, Supplementary Data **7**)  Supplementary Data 7
Genes (58): ACTB, ADGRF1, ALDOA, BSG, CDH3, DCBLD2, DSG3, EEF1A1, EFNA5, EGFR, ENO1, F11R, GAPDH, GPC1, H1-2, H1-3, H1-5, H2AC20, H2BC18, H2BC21, H3C1, H4C1, HSP90AA1, HSP90AB1, HSPA1B, HSPA8, IGFBP3, INSR, ITGA6, ITGB1, KRT14, KRT5, KRT6A, LAMA3, LDHB, MET, MICA, NPM1, NSUN2, PDIA3, PGAM4, PKM, PLXNB2, PPIA, PPIB, PRDX1, PRNP, PTK7, RPL3, RPS24, S100A10, SLC25A5, ST14, TGFBI, TUBA1B, TXN, UBA52, YWHAZ

Column: 41467_2023_43931_MOESM10_ESM.xlsx-DMSO_P_0_05_membrane-Gene_name
Caption: proximity exPPI proteins using EGFR-FabID in gefitinib treatment (Supplementary Fig. 9a, b, Supplementary Data **7**)  Supplementary Data 7
Genes (28): ADGRF1, BSG, CDH3, DCBLD2, DSG3, EEF1A1, EFNA5, EGFR, ENO1, F11R, GAPDH, GPC1, HSP90AA1, HSP90AB1, HSPA8, INSR, ITGA6, ITGB1, LAMA3, MET, MICA, PLXNB2, PPIB, PTK7, S100A10, SLC25A5, ST14, TGFBI

Column: 41467_2023_43931_MOESM10_ESM.xlsx-Gefitinib_P_0_05_all-Gene_name
Caption: proximity exPPI proteins using EGFR-FabID in gefitinib treatment (Supplementary Fig. 9a, b, Supplementary Data **7**)  Supplementary Data 7
Genes (119): ACTB, ADAM17, ADGRF1, ADIRF, ALDOA, ANXA1, ANXA2, ASS1, ATP1A1, ATP5F1B, BSG, CALR, CANX, CAP1, CD44, CDH3, CDH5, CELSR1, CTSD, CTTN, DCBLD2, DSG2, DSG3, EEF1A1, EEF1D, EFNA5, EFNB1, EGFR, EIF5AL1, ENO1, EPCAM, F11R, FAM81A, GAPDH, GPC1, H1-2, H1-3, H1-5, H2AC20, H2AC7, H2BC18, H2BC21, H3C1, H4C1, HLA-A, HLA-B, HMGB2, HNRNPA1, HNRNPA2B1, HNRNPC, HNRNPD, HNRNPU, HSP90AA1, HSP90AB1, HSP90B1, HSPA1B, HSPA5, HSPA8, HSPD1, HSPE1, IGFBP3, INSR, ITGA6, ITGB4, JUP, KRT1, KRT14, KRT15, KRT18, KRT5, KRT6A, KRT8, LDHA, LDHB, LMNA, MDH2, MET, MICA, MSN, NECTIN1, NME1, NPM1, NSUN2, NUCLEOLIN, P4HB, PCDH1, PDIA3, PFN1, PGAM4, PGK1, PKM, PLXNB2, PPIA, PPIB, PRDX1, PRNP, PTK7, PTPRS, RAN, RPL18A, RPL24, RPL28, RPL3, RPL4, RPL7A, RPS14, RSL1D1, S100A10, S100A6, SLC25A5, ST14, TACSTD2, TALDO1, TKT, TUBA1B, TUFM, TXN, UBA52, YWHAZ

Column: 41467_2023_43931_MOESM10_ESM.xlsx-Gefitinib_P_0_05_membrane-Gene_name
Caption: proximity exPPI proteins using EGFR-FabID in gefitinib treatment (Supplementary Fig. 9a, b, Supplementary Data **7**)  Supplementary Data 7
Genes (50): ADAM17, ADGRF1, ANXA1, ATP5F1B, BSG, CANX, CAP1, CD44, CDH3, CDH5, CELSR1, CTTN, DCBLD2, DSG2, DSG3, EEF1A1, EFNA5, EFNB1, EGFR, EIF5AL1, ENO1, EPCAM, F11R, GAPDH, GPC1, HLA-A, HLA-B, HSP90AA1, HSP90AB1, HSPA8, INSR, ITGA6, ITGB4, JUP, KRT1, MET, MICA, MSN, NECTIN1, P4HB, PCDH1, PLXNB2, PPIB, PTK7, PTPRS, S100A10, S100A6, SLC25A5, ST14, TACSTD2

Column: 41467_2023_43931_MOESM9_ESM.xlsx-Proteins-Gene_Symbol
Caption: the effect of gefitinib on exPPI, we compared the proximal exPPIs in A431 and NCI-H22**6**  Supplementary Data 6
Genes (358): ABI1, ACOT7, ACTB, ADAM17, ADGRG6, ADISSP, ADK, AGRN, AHSG, AKR1B1, ALB, ALCAM, ALDH1A3, ALDH5A1, ALDOA, AMZ2, ANOS1, ANXA2, ANXA3, ARFGAP2, ARPC2, ARPC3, ATP1B1, ATP1B3, ATP5F1A, ATP5F1B, ATXN2, B2M, B4GALT4, BCAM, BCLAF1, BLMH, BSG, BTG4, C3, CA2, CALR, CAND1, CANX, CAP2, CAPZB, CASC3, CAT, CBL, CCDC80, CCN1, CCN2, CCNT1, CCNT2, CCT4, CCT5, CCT6A, CCT7, CCT8, CD200, CD44, CD46, CD55, CD58, CD59, CD9, CD99L2, CDC50A, CDH11, CDH2, CDH6, CDK12, CEMIP, CEMIP2, CEP170, CEP350, CFL1, CKB, CLINT1, CLU, CNDP2, CNN3, COL12A1, COL18A1, COL2A1, COL5A1, CORO1C, COX5B, CRKL, CRTAC1, CSTF2, CTTN, CXADR, DAG1, DCBLD2, DCXR, DDB2, DDX42, DDX46, DDX6, DNM2, DPP4, DPYSL4, DSC3, DSG2, EDIL3, EEF1A1, EEF2, EFNA5, EFNB1, EGFR, EIF2D, EIF2S3, EIF3I, EIF5AL1, ELAVL1, ENO1, EPHA2, EPHB6, EZR, F3, FAS, FASN, FBN1, FBN2, FGB, FGFBP1, FHL1, FKBP3, FLNA, FLRT3, FN1, FUS, GABARAP, GAPDH, GCC1, GLUD1, GPC1, H1-5, H2AC20, H2BC5, HDGFL2, HEG1, HINT1, HLA-A, HLA-B, HLA-C, HNRNPA1, HNRNPA2B1, HNRNPDL, HNRNPK, HNRNPL, HNRNPU, HSD17B10, HSP90AA1, HSP90AB1, HSP90B1, HSPA1B, HSPD1, HSPE1, HSPG2, HUWE1, ICAM1, IGF1R, IGFBP2, IGFBP3, ILF3, INSR, ITGA3, ITGA6, ITGAV, ITGB1, ITGB4, KHDRBS1, KHSRP, KRT18, KRT19, KRT7, KRT8, L1CAM, LAMA5, LAMB2, LARP1, LASP1, LDHA, LDHB, LGALS3BP, LGMN, LMNA, LOC102724023, LOXL2, LRP1, LRPAP1, M6PR, MAP4, MAPK1, MAPT, MATN2, MCCC1, MDH2, MED1, MELTF, MEPCE, MET, METAP2, MICA, MMP1, MMP12, MRPL42, MUC5AC, MYH10, MYH9, NDUFS6, NDUFV3, NECTIN2, NFASC, NME2, NONO, NPM1, NPNT, NSUN2, NT5E, NUFIP2, OLR1, OSBPL11, OSBPL9, PABPC3, PAFAH1B2, PAICS, PARP1, PC, PCNP, PDIA3, PDIA4, PDIA6, PEBP1, PFN1, PGAM4, PGD, PGK1, PHB2, PHF5A, PITHD1, PKM, PLAUR, PLRG1, PLXNB2, PM20D2, PODXL, PPA1, PPIA, PPIB, PPP1R10, PRDX1, PROCR, PRPS2, PRSS23, PSPC1, PTBP1, PTK7, PTPRF, PTPRJ, QSOX1, RAN, RANGAP1, RBBP6, RBM33, RCN1, RECK, REPS1, RPA1, RPL11, RPL13, RPL13A, RPL14, RPL15, RPL19, RPL21, RPL26, RPL27A, RPL28, RPL29, RPL3, RPL31, RPL36A, RPL37, RPL37A, RPL4, RPL7, RPL7A, RPL8, RPS11, RPS13, RPS18, RPS19, RPS23, RPS24, RPS27A, RPS29, RPS3A, RPS4X, RPS7, RPS9, RSL1D1, RUVBL1, S100A10, SAA2, SAFB, SEPTIN2, SEPTIN7, SERBP1, SERPINE1, SERPINE2, SERPINH1, SF3B1, SF3B2, SFPQ, SIRPB1, SLC25A6, SLC39A10, SLC3A2, SQSTM1, STIP1, STXBP1, SULF1, TCOF1, TENM2, TENM3, TES, TFRC, THBS1, THRAP3, THSD4, TIPRL, TKT, TLE3, TNXB, TPBG, TRA2A, TRAPPC2B, TUBA1B, TUBB, TUBB4B, TWF1, TXNDC5, U2SURP, UCHL1, UGGT1, UNC5B, UPK1B, UPK3B, VASN, VAT1, VIM, VSIR, WASHC4, WDR48, XRCC5, YARS1, YBX1, YTHDF2, ZNF207, ZYX

Column: 41467_2023_43931_MOESM9_ESM.xlsx-Proteins-Ensembl_Gene_ID
Caption: the effect of gefitinib on exPPI, we compared the proximal exPPIs in A431 and NCI-H22**6**  Supplementary Data 6
Genes (335): ABI1, ACOT7, ACTB, ADAM17, ADGRG6, ADISSP, ADK, AGRN, AHSG, AKR1B1, ALB, ALCAM, ALDH1A3, ALDH5A1, ALDOA, AMZ2, ANOS1, ANXA2, ANXA3, ARFGAP2, ARPC2, ARPC3, ATP1B1, ATP1B3, ATP5F1A, ATP5F1B, ATXN2, B4GALT4, BCAM, BCLAF1, BLMH, BSG, C11orf58, C3, CA2, CALR, CAND1, CAP2, CAPZB, CASC3, CAT, CBL, CCDC80, CCN1, CCN2, CCNT1, CCNT2, CCT4, CCT5, CCT6A, CCT7, CCT8, CD200, CD44, CD46, CD55, CD58, CD59, CD9, CD99L2, CDC50A, CDH11, CDH2, CDH6, CDK12, CEMIP, CEMIP2, CEP350, CFL1, CKB, CLINT1, CLU, CNDP2, CNN3, COL12A1, COL18A1, COL2A1, COL5A1, CORO1C, COX5B, CRKL, CRTAC1, CSTF2, CXADR, DAG1, DCBLD2, DCXR, DDB2, DDX42, DDX46, DDX6, DNM2, DPP4, DPYSL4, DSC3, DSG2, EDIL3, EEF1A1, EEF2, EFNA5, EFNB1, EGFR, EIF2D, EIF2S3, EIF3I, EIF5AL1, ELAVL1, ENO1, EPHA2, EZR, F3, FAS, FASN, FBN1, FBN2, FGB, FGFBP1, FHL1, FKBP3, FLNA, FLRT3, FN1, FUS, GABARAP, GAPDH, GCC1, GLUD1, GPC1, H1-5, H2AC20, H2BC5, HDGFL2, HEG1, HINT1, HLA-A, HLA-B, HLA-C, HNRNPA1, HNRNPA2B1, HNRNPDL, HNRNPK, HNRNPU, HSD17B10, HSP90AA1, HSP90AB1, HSP90B1, HSPD1, HSPE1, HSPG2, HUWE1, ICAM1, IGF1R, IGFBP2, IGFBP3, ILF3, INSR, ITGA3, ITGA6, ITGAV, ITGB1, ITGB4, KHDRBS1, KHSRP, KRT18, KRT19, KRT7, KRT8, L1CAM, LAMA5, LAMB2, LARP1, LASP1, LDHB, LGALS3BP, LGMN, LMNA, LOXL2, LRP1, LRPAP1, M6PR, MAP4, MAPK1, MATN2, MCCC1, MDH2, MED1, MELTF, MEPCE, MET, METAP2, MMP1, MMP12, MRPL42, MYH10, MYH9, NDUFS6, NECTIN2, NFASC, NME2, NONO, NPM1, NPNT, NSUN2, NT5E, NUFIP2, OLR1, OSBPL11, OSBPL9, PABPC3, PAFAH1B2, PAICS, PARP1, PC, PCNP, PDIA3, PDIA4, PDIA6, PEBP1, PFN1, PGAM4, PGD, PGK1, PHB2, PHF5A, PITHD1, PKM, PLAUR, PLRG1, PLXNB2, PM20D2, PODXL, PPA1, PPIA, PPIB, PRDX1, PROCR, PRPS2, PRSS23, PSPC1, PTBP1, PTK7, PTPRF, PTPRJ, QSOX1, RAN, RANGAP1, RBBP6, RBM33, RCN1, RECK, REPS1, RPA1, RPL11, RPL13, RPL13A, RPL14, RPL15, RPL19, RPL21, RPL26, RPL27A, RPL28, RPL29, RPL3, RPL31, RPL36A, RPL37, RPL37A, RPL4, RPL7, RPL8, RPL9, RPS11, RPS13, RPS19, RPS23, RPS24, RPS27A, RPS29, RPS3A, RPS4X, RPS7, RSL1D1, S100A10, SAA2, SAFB, SEPTIN2, SEPTIN7, SERBP1, SERPINE1, SERPINE2, SERPINH1, SF3B1, SF3B2, SFPQ, SIRPB1, SLC25A6, SLC39A10, SLC3A2, SQSTM1, STIP1, STXBP1, SULF1, TCOF1, TENM2, TENM3, TES, TFRC, THBS1, THRAP3, THSD4, TIPRL, TKT, TLE3, TRA2A, TRAPPC2B, TUBA1B, TUBB4B, TWF1, TXNDC5, U2SURP, UCHL1, UGGT1, UNC5B, UPK1B, VAT1, VIM, VSIR, WASHC4, WDR48, XRCC5, YARS1, YBX1, YTHDF2, ZNF207

Column: 41467_2023_43931_MOESM11_ESM.xlsx-DMSO-Gene_name; 41467_2023_43931_MOESM11_ESM.xlsx-Gefitinib-Gene_name
Caption: proteins using EGFR-FabID in gefitinib treatment (Supplementary Fig. 9a, b, Supplementary Data 7 and **8**)  Supplementary Data 8
Genes (207): ACTB, ADGRG6, ADISSP, ALB, ALCAM, ALDOA, ALDOC, ANOS1, ANXA2, ANXA3, ATP1B1, ATP1B3, ATP5F1B, ATXN2, B2M, BCAM, BCLAF1, BSG, CA2, CAND1, CANX, CASC3, CAT, CCDC80, CCN1, CCNT1, CCT4, CCT5, CCT6A, CD44, CD46, CD9, CDH11, CDH2, CDH6, CDON, CEMIP2, CFL1, CKB, CKMT1A, CNDP2, COL12A1, COL18A1, COX5B, CSPG4, CTTN, DAG1, DCXR, DDB2, DDX42, DSC3, DSG2, EDIL3, EEF1A1, EGFR, ENO1, ENPP1, EZR, F3, FAS, FASN, FBN1, FGFBP1, FKBP3, FLNA, FLRT3, FN1, GAPDH, GPC1, H1-3, H2AC20, H2BC12, H2BC21, H3-3A, H4C1, HINT1, HLA-A, HLA-B, HNRNPA1, HNRNPK, HNRNPU, HSD17B10, HSP90AA1, HSP90AB1, HSP90B1, HSPA1B, HSPA5, HSPA8, HSPD1, HSPE1, HSPG2, ICAM1, IGF1R, IGFBP3, ILF3, IQGAP1, ITGA3, ITGA6, ITGB1, KHDRBS1, KRT1, KRT18, KRT19, KRT6B, KRT7, KRT8, L1CAM, LAMA5, LDHA, LDHB, LOXL2, LRP1, LRPAP1, MAP4, MAPT, MATN2, MCCC1, MDH2, MET, MICB, MMP1, MSLN, MX1, MYH9, NADSYN1, NDUFV3, NONO, NPM1, NT5E, NUCLEOLIN, OLR1, PAICS, PARP1, PC, PCNP, PDIA4, PDIA6, PFN1, PGD, PHF5A, PKM, PLRG1, PLXNB2, PM20D2, PODXL, PPIA, PPIB, PRDX1, PRSS23, PTK7, PTPRF, RAN, RBBP6, REPS1, RPL13, RPL13A, RPL14, RPL26, RPL27A, RPL28, RPL29, RPL7A, RPL8, RPS11, RPS23, RPS24, RPS29, RPS3A, S100A10, SAA2, SAFB, SEPTIN2, SERBP1, SERPINE1, SF3B1, SFPQ, SHMT2, SLC25A6, SLC39A10, SLC3A2, SNRPA, SQSTM1, TENM2, TENM3, TFRC, THBS1, TIPRL, TKT, TLE3, TNXB, TUBA1B, TUBB, TUBB4B, TXNDC5, UBA52, UCHL1, UNC5B, UPK1B, UPK3B, VAPA, VASN, VIM, VSIR, WDR48, XRCC5, YBX3, ZNF787

Column: 41467_2023_43931_MOESM11_ESM.xlsx-DMSO_P_0_05_all-Gene_name
Caption: proteins using EGFR-FabID in gefitinib treatment (Supplementary Fig. 9a, b, Supplementary Data 7 and **8**)  Supplementary Data 8
Genes (32): ACTB, ALCAM, ANXA2, B2M, BSG, CANX, CCDC80, CD46, DAG1, DSC3, FN1, GAPDH, HLA-A, HLA-B, HSPA5, HSPE1, ICAM1, IGFBP3, ITGA3, KRT1, KRT18, KRT19, KRT7, KRT8, NPM1, PKM, PTPRF, S100A10, SERPINE1, SLC25A6, TUBA1B, TUBB

Column: 41467_2023_43931_MOESM11_ESM.xlsx-DMSO_P_0_05_membrane-Gene_name
Caption: proteins using EGFR-FabID in gefitinib treatment (Supplementary Fig. 9a, b, Supplementary Data 7 and **8**)  Supplementary Data 8
Genes (15): ALCAM, ANXA2, BSG, CANX, CD46, DAG1, DSC3, GAPDH, HLA-A, HLA-B, ICAM1, ITGA3, KRT1, PTPRF, S100A10

Column: 41467_2023_43931_MOESM11_ESM.xlsx-Gefitinib_P_0_05_all-Gene_name
Caption: proteins using EGFR-FabID in gefitinib treatment (Supplementary Fig. 9a, b, Supplementary Data 7 and **8**)  Supplementary Data 8
Genes (71): ACTB, ADGRG6, ALB, ALCAM, ANXA2, ANXA3, BSG, CA2, CANX, CCN1, CCT4, CD44, CDH11, CDH2, CDH6, CEMIP2, CSPG4, DDX42, DSC3, DSG2, EDIL3, EEF1A1, EGFR, ENO1, EZR, GAPDH, GPC1, H1-3, H2BC12, H2BC21, H3-3A, H4C1, HLA-A, HLA-B, HSPD1, HSPG2, ICAM1, IGFBP3, ILF3, ITGA6, ITGB1, KRT18, KRT19, KRT7, KRT8, LOXL2, MET, MICB, MYH9, NT5E, NUCLEOLIN, PFN1, PKM, PLRG1, PLXNB2, PODXL, PPIA, PRDX1, PRSS23, RPL28, RPS11, S100A10, SERPINE1, SLC25A6, SLC39A10, TNXB, TUBA1B, TUBB4B, UBA52, VAPA, XRCC5

Column: 41467_2023_43931_MOESM11_ESM.xlsx-Gefitinib_p_0_05_membrane-Gene_name
Caption: proteins using EGFR-FabID in gefitinib treatment (Supplementary Fig. 9a, b, Supplementary Data 7 and **8**)  Supplementary Data 8
Genes (35): ADGRG6, ALCAM, ANXA2, BSG, CA2, CANX, CD44, CDH11, CDH2, CDH6, CEMIP2, CSPG4, DSC3, DSG2, EEF1A1, EGFR, ENO1, EZR, GAPDH, GPC1, HLA-A, HLA-B, HSPG2, ICAM1, ITGA6, ITGB1, LOXL2, MET, MICB, NT5E, PLXNB2, PODXL, S100A10, SLC39A10, VAPA
